Paper: PMC11452519
Gene lists read by software from the paper's tables and supplementary files (Rummagene). Names were converted to human gene symbols, whatever the organism studied; row order is not kept.

Column: 41598_2024_Article_74969.nxml-Table_4-Gene
Genes (16): ASTL, CD9, DDIT3, GAPDH, IZUMO1R, NRF1, PAQR3, POLG, PRDX2, RAB3A, RAB8A, RCN1, TFAM, TFB1M, ZP2, ZP4
